Paper: PMC5403869
Source: Rummagene, which extracts columns of genes from supplementary tables. Genes are given as human symbols even where the study used another organism, and not in the table's order.

Column: 10238_2016_423_MOESM1_ESM.docx-5-Unnamed_0
Caption: Supplementary material 1 (DOCX 125 kb)
Genes (5): SLC40A1, RSAD2, HAMP, IFNLR1, TNF
